Paper: PMC11271412
Source: Rummagene, which extracts columns of genes from supplementary tables. Genes are given as human symbols even where the study used another organism, and not in the table's order.

Column: 41591_2024_2993_MOESM1_ESM.pdf-131-Unnamed_0
Genes (15): KMT2D, NSD1, CTNNB1, KMT2C, PPP2R1A, FAT1, KRAS, PIK3CA, PIK3R1, BCOR, ARID1A, FBXW7, FGFR2, NOTCH1, CTCF

Column: 41591_2024_2993_MOESM3_ESM.xlsx-Sheet1-Unnamed_0
Genes (201): HIF3A, LAIR2, DLEC1, PAX9, TMED6, UPK1B, CIMIP2B, XCL2, TUBA3D, SLC14A2, RP1, DNAH12, TFF3, GIPR, CEACAM21, VGF, CCR4, SPACA4, WDR38, DNAAF1, TARP, AARD, SNTN, SLC6A13, CFAP57, LMO1, PLEKHS1, COMP, RASGRF1, CIMIP1, MS4A8, GAS2L2, CALB2, FAM216B, TEKT4, OVGP1, DNAI1, ANKFN1, CLDN6, KCNK2, CXCL17, PRSS35, FRMPD2, FST, BTLA, CFAP161, KLK14, TUBA3E, GABRP, CDHR3, RUNDC3A, ITIH2, HSD17B3, DTHD1, CDC20B, CCDC17, TNNT1, TEKT3, RSPH10B2, RGS7BP, KLRC3, C11orf16, LIMS3, ERICH3, FGF12, KIF19, GCNT3, SFRP2, ELAPOR1, SLAMF1, SCN4A, NKAIN4, ENKUR, RIMBP2, ACY3, MAP3K19, CD1C, AKAP14, NCR3, TFF1, CFAP54, CNGA4, SCGB1D2, ERMN, SKIDA1, IGF2BP1, ROPN1L, PRPH, COL10A1, DRC7, SPOCD1, GAP43, AGR3, SLC23A1, CIBAR2, SCGB1A1, LRRN1, C22orf15, CALCB, SHH, KLRB1, GLYATL2, FXYD2, ADRA1B, L1CAM, LDLRAD1, SEMA3E, CR1L, PLA2G2D, AGBL2, GPR158, IHH, UCHL1, SOX11, SLC38A4, C1QL1, EDN3, FASLG, CFAP65, CFAP276, LRRC71, TMEM212, CTSE, SERPINA6, PKHD1L1, ANKK1, TEKT1, MUC13, TRIM15, DNAI2, UBASH3A, DNAH9, YBX2, DRC5, KLRC2, TRHDE, ABHD12B, EPS8L3, SRARP, KCNK9, LPAR3, CD1E, C1QL4, TDRD5, SH2D5, NPAS3, DLGAP3, RNF128, GPR18, CD40LG, TREH, PLAAT2, STOML3, MUC4, KLK11, PLEKHG7, CYS1, CLEC10A, C4BPB, MAL, STAC2, B3GALT5, TTLL10, CFAP52, IGLON5, IL11, EPPIN, CXCR2, CYP4F22, CCL23, PTPRN, CFAP61, CDHR4, PLG, SIDT1, ZYG11A, GCK, SCGB2A2, UBD, KCNE1, HABP2, CCDC78, GPRIN2, EGR4, C9orf152, VWA3B, SERPIND1, VWA3A, ZNF831, DCDC2B, TOGARAM2, DPEP1, TRIM31, CTNNA2, TMEM132C, SLC46A2, SLC5A1, MUC5B, LIPC, ELOVL3, KIR2DL4
